Paper: PMC7737755
Gene lists read by software from the paper's tables and supplementary files (Rummagene). Names were converted to human gene symbols, whatever the organism studied; row order is not kept.

Column: CTM2-10-e242-s001.docx-0-Gene_symbol
Caption: Supporting Information  Click here for additional data file
Genes (20): DDIT3, ELK1, EP300, EPAS1, GAPDH, HSF1, IRF1, NFKB1, NFYA, NKX2-5, NPPA, RELA, RORA, RREB1, SREBF1, SRF, STAT1, STAT3, XBP1, ZEB1
